Gene lists read by software from the paper's tables and supplementary files (Rummagene). Names were converted to human gene symbols, whatever the organism studied; row order is not kept.

Genes (30): PDHA1, CD99, UBA1, PIM2, LAMP2, RBMX, IL2RG, TCEAL9, NDUFB11, IDH3G, PRDX4, SAT1, ITM2A, BCAP31, TSC22D3, ARSD, TSPAN6, UXT, COX7B, DDX3X, SLC25A5, SSR4, RPL36A, SYAP1, RPL10, SLC25A6, RPS4X, NDUFA1, RPL39, MAOA
Column: mmc4.xlsx-Adult_Ascending_Colon_1-X-linked_Genes
Caption: is listed in the key resources table. The related statistical data is provided in **Table S3**  Table S3. Statistical data in scRNA-seq, related to Figures 1, 3, S2, and S5

Genes (28): UXT, RPL39, TMSB4X, CD99, NDUFA1, RPL10, TIMP1, SLC25A6, GPM6B, SSR4, PGK1, DDX3X, TSPYL2, NDUFB11, MAGED2, COX7B, ITM2A, SAT1, RPL36A, SLC25A5, RPS4X, IL2RG, MAOA, PDHA1, PRDX4, PLP1, TSC22D3, TIMM17B
Column: mmc4.xlsx-Adult_Sigmoid_Colon_1-X-linked_Genes
Caption: is listed in the key resources table. The related statistical data is provided in **Table S3**  Table S3. Statistical data in scRNA-seq, related to Figures 1, 3, S2, and S5

Genes (116): SLC25A6, SAT1, TCEAL9, OGT, GPC4, TCEAL8, GLA, NONO, IGBP1, HPRT1, HEPH, TSR2, CSTF2, EFNB1, PIGA, SCML1, PQBP1, SMC1A, PLP2, SLC6A8, RAB9A, BCAP31, EIF1AX, SSR4, HNRNPH2, RPS6KA3, HCCS, UXT, OFD1, MAGT1, CD99, MCTS1, NDUFB11, VSIG4, DIAPH2, DKC1, MAGED1, RBMX, NDUFA1, PGRMC1, LAMP2, PDHA1, IL13RA1, PBDC1, UBE2A, RPL10, MAOA, C1GALT1C1, HMGB3, NOX1, YIPF6, NSDHL, RBBP7, RBM3, TIMM17B, ATP6AP2, MORF4L2, SH3BGRL, PGK1, PSMD10, RPL36A, VBP1, FUNDC1, RPS4X, PUDP, PRDX4, EMD, ATRX, ARSD, SLC38A5, ATG4A, FUNDC2, PIM2, TSC22D3, SYAP1, POF1B, SLC25A5, GJB1, BEX3, EBP, BRCC3, XIAP, ALG13, NAA10, DDX3X, PDZD11, EIF2S3, UBA1, ATP6AP1, GTPBP6, TMSB4X, IL2RG, MID1IP1, AIFM1, THOC2, PRPS2, ITM2A, UPF3B, KDM5C, CDK16, PIN4, FAM50A, SH3KBP1, COX7B, IDH3G, HUWE1, PNPLA4, SMS, TSPAN6, SYTL4, HMGN5, RPL39, HSD17B10, RBM10, TIMP1, ARMCX3
Column: mmc4.xlsx-Adult_Transverse_Colon_1-X-linked_Genes
Caption: is listed in the key resources table. The related statistical data is provided in **Table S3**  Table S3. Statistical data in scRNA-seq, related to Figures 1, 3, S2, and S5

Genes (40): BCAP31, BEX3, POF1B, PDHA1, MAOA, UXT, SLC25A5, RBBP7, RPL36A, MORF4L2, NONO, RPL39, TCEAL9, PIM2, PRDX4, NDUFB11, TSC22D3, TMSB4X, EIF1AX, CD99, PGK1, RPL10, DDX3X, IL13RA1, TIMP1, XIAP, SLC25A6, PGRMC1, SAT1, PLP2, ARSD, RPS4X, NDUFA1, HMGB3, NOX1, RBMX, HEPH, SSR4, RBM3, COX7B
Column: mmc4.xlsx-Adult_Transverse_Colon_2-1-X-linked_Genes
Caption: is listed in the key resources table. The related statistical data is provided in **Table S3**  Table S3. Statistical data in scRNA-seq, related to Figures 1, 3, S2, and S5

Genes (72): PRDX4, HMGN5, SMS, RPL36A, EIF2S3, COX7B, RBMX, MAOA, SLC25A5, ALG13, UBE2A, NOX1, RPL39, AIFM1, OGT, HEPH, TSPAN7, IL2RG, GLA, NDUFB11, IDH3G, SH3BGRL, RPS6KA3, UXT, SSR4, TMSB4X, HSD17B10, PLP2, PDZD11, ATP6AP2, FAM50A, ATP6AP1, SAT1, PGK1, NAA10, PIN4, TSPAN6, LAMP2, RBBP7, PDHA1, CD99, PIM2, SYAP1, EIF1AX, EBP, UBA1, IL13RA1, DKC1, VBP1, MORF4L2, NONO, RBM3, RPS4X, GPR34, PQBP1, STAG2, TSC22D3, NDUFA1, TCEAL8, BEX3, HPRT1, HMGB3, TCEAL9, PGRMC1, MAGED1, SLC25A6, GJB1, TIMP1, BCAP31, MCTS1, DDX3X, RPL10
Column: mmc4.xlsx-Adult_Transverse_Colon_2-2-X-linked_Genes
Caption: is listed in the key resources table. The related statistical data is provided in **Table S3**  Table S3. Statistical data in scRNA-seq, related to Figures 1, 3, S2, and S5

Genes (54): RPL10, ATP6AP2, RPS6KA3, SSR4, SLC25A5, GLA, NAA10, ARMCX3, DDX3X, PRDX4, NDUFA1, SLC25A6, OFD1, SYAP1, UPF3B, P2RY10, PIM2, MORF4L2, TSPYL2, EIF1AX, RPS4X, MAOA, UBE2A, PQBP1, ALG13, SAT1, HSD17B10, CD99, LAMP2, BCAP31, HNRNPH2, RPL39, EMD, NDUFB11, TSC22D3, TIMP1, TIMM17B, OGT, TCEAL9, UXT, MSN, TMSB4X, FLNA, EIF2S3, IL2RG, RPL36A, PGK1, IDS, COX7B, RBMX, SH3BGRL, PDHA1, ARSD, MECP2
Column: mmc4.xlsx-Adult_Epityphlon_1-X-linked_Genes
Caption: is listed in the key resources table. The related statistical data is provided in **Table S3**  Table S3. Statistical data in scRNA-seq, related to Figures 1, 3, S2, and S5

Genes (90): IDS, WDR13, GK, SSR4, OGT, AKAP17A, TSC22D3, TCEAL4, RPGR, SH3BGRL, ARSD, NONO, NXF3, PGK1, IGBP1, VBP1, SMS, PBDC1, NDUFA1, PGRMC1, APOO, PIN4, AIFM1, MORF4L2, MOSPD1, SLC35A2, AKAP14, ITM2A, RPS4X, COX7B, UBA1, BCAP31, ACSL4, DDX3X, NDUFB11, UPF3B, HPRT1, CD99, TMSB4X, CETN2, PRDX4, NAA10, OFD1, EIF1AX, TSPAN6, HMGN5, RPL36A, LAMP2, SLC25A5, EFHC2, MAGED1, PDHA1, CSF2RA, SYAP1, RBMX, ATP6AP2, BEX3, HTATSF1, PQBP1, PDZD11, PSMD10, SAT1, TCEAL9, TMEM47, RIBC1, SLC25A6, RBBP7, VCF2, UXT, MAGED2, MAOB, CYBB, MCTS1, EIF2S3, SOX3, RBM3, FHL1, DYNLT3, TCEAL7, USP9X, CHRDL1, GLA, C1GALT1C1, TIMP1, RPL10, RPL39, UBE2A, FUNDC2, MSN, TCEAL8
Column: mmc4.xlsx-Adult_Fallopian_Tube_1-X-linked_Genes
Caption: is listed in the key resources table. The related statistical data is provided in **Table S3**  Table S3. Statistical data in scRNA-seq, related to Figures 1, 3, S2, and S5

Genes (43): RPL36A, TCEAL7, CD99, UXT, MORF4L2, PGK1, TSC22D3, F8, ATRX, TCEAL4, LAMP2, BGN, ATP6AP2, SLC25A6, MSN, PRDX4, RPL39, COX7B, RPL10, NAA10, IDH3G, SH3BGRL, RPS4X, GLA, NDUFA1, SAT1, VSIG4, SSR4, SRPX, TMSB4X, TIMP1, BEX3, SLC25A5, ATP6AP1, ITM2A, FLNA, BCAP31, FHL1, TCEAL9, MAGED2, TCEAL8, NDUFB11, DDX3X
Column: mmc4.xlsx-Adult_Heart_2-X-linked_Genes
Caption: is listed in the key resources table. The related statistical data is provided in **Table S3**  Table S3. Statistical data in scRNA-seq, related to Figures 1, 3, S2, and S5

Genes (9): RPL10, TSPAN7, RPL36A, RPL39, RPS4X, NDUFA1, DDX3X, TIMP1, TMSB4X
Column: mmc4.xlsx-Adult_Liver_1-1-X-linked_Genes
Caption: is listed in the key resources table. The related statistical data is provided in **Table S3**  Table S3. Statistical data in scRNA-seq, related to Figures 1, 3, S2, and S5

Genes (10): TMSB4X, DDX3X, TIMP1, TSPAN7, NDUFA1, SAT1, RPL39, RPL36A, RPS4X, RPL10
Column: mmc4.xlsx-Adult_Liver_1-2-X-linked_Genes
Caption: is listed in the key resources table. The related statistical data is provided in **Table S3**  Table S3. Statistical data in scRNA-seq, related to Figures 1, 3, S2, and S5

Genes (9): C2, C3, SUPT20H, C7, C9, C6, C4A, C12orf57, C5
Column: mmc4.xlsx-Adult_Liver_4-1-clusters; mmc4.xlsx-Adult_Lung_2-clusters; mmc4.xlsx-Fetal_Pancreas_3-clusters
Caption: is listed in the key resources table. The related statistical data is provided in **Table S3**  Table S3. Statistical data in scRNA-seq, related to Figures 1, 3, S2, and S5

Genes (23): SLC25A5, SAT1, RPL39, RBMX, TCEAL9, NDUFA1, LAMP2, SH3BGRL, PRDX4, TMSB4X, PGK1, IL2RG, RPL10, VSIG4, COX7B, RPL36A, NDUFB11, CFP, TIMP1, CYBB, SSR4, RPS4X, TSPAN7
Column: mmc4.xlsx-Adult_Liver_4-1-X-linked_Genes
Caption: is listed in the key resources table. The related statistical data is provided in **Table S3**  Table S3. Statistical data in scRNA-seq, related to Figures 1, 3, S2, and S5

Genes (32): RPL39, RPL10, CLIC2, TCEAL9, BCAP31, CFP, NDUFA1, SLC25A5, RPS4X, TSPAN7, ATP6AP2, TSC22D3, VSIG4, RPL36A, F8, LAMP2, SH3BGRL, NDUFB11, COX7B, SLC25A6, ITM2A, TMSB4X, PGK1, AP1S2, SAT1, GPR34, TIMP1, IL2RG, CYBB, MORF4L2, BEX3, SSR4
Column: mmc4.xlsx-Adult_Liver_4-2-X-linked_Genes
Caption: is listed in the key resources table. The related statistical data is provided in **Table S3**  Table S3. Statistical data in scRNA-seq, related to Figures 1, 3, S2, and S5

Genes (10): TMSB4X, SAT1, TCEAL9, RPL39, RPL36A, RPL10, COX7B, SLC25A6, RPS4X, NDUFA1
Column: mmc4.xlsx-Adult_Ureter_1-X-linked_Genes
Caption: is listed in the key resources table. The related statistical data is provided in **Table S3**  Table S3. Statistical data in scRNA-seq, related to Figures 1, 3, S2, and S5

Genes (97): SLC25A5, BCAP31, SH3KBP1, SSR4, RPL39, RPL36A, UBQLN2, CETN2, FHL1, GPC3, IL13RA1, HUWE1, ATP6AP1, THOC2, MID1IP1, ALG13, HNRNPH2, YIPF6, BEX4, MAGED1, UXT, GK, ARSD, SRPX, EIF1AX, RPL10, EGFL6, CD99, STAG2, BEX2, SLC25A6, NAA10, PLP2, MAGT1, WWC3, RLIM, VBP1, ATRX, LAMP2, ITM2A, RBBP7, CLIC2, MCTS1, MAOA, DDX3X, IGBP1, SLC6A14, NONO, MAGEH1, RBM3, RPS6KA3, PDHA1, TSPAN7, ARMCX3, SAT1, FLNA, FAM50A, XIAP, SMS, WDR44, COX7B, UBA1, TSC22D3, FUNDC2, SMARCA1, TIMP1, AP1S2, IDS, TCEAL4, BGN, MORF4L2, GPC4, MAGED2, PRDX4, ATP6AP2, HDAC8, ACSL4, VMA21, UBE2A, RBMX, MSN, RPS4X, NDUFB11, BEX3, ZDHHC9, PGRMC1, CYBB, TMSB4X, TCEAL9, OGT, PLS3, TMEM164, SH3BGRL, PGK1, EIF2S3, NDUFA1, TCEAL8
Column: mmc4.xlsx-Adult_Lung_2-X-linked_Genes
Caption: is listed in the key resources table. The related statistical data is provided in **Table S3**  Table S3. Statistical data in scRNA-seq, related to Figures 1, 3, S2, and S5

Genes (5): C5, C3, C4A, C2, C6
Column: mmc4.xlsx-Adult_Lung_3-1-clusters; mmc4.xlsx-Adult_Temporal_Lobe_1-1-clusters; mmc4.xlsx-Fetal_Brain_6-clusters; mmc4.xlsx-Fetal_Eyes_1-clusters; mmc4.xlsx-Neonatal_Adrenal_Gland_1-1-clusters
Caption: is listed in the key resources table. The related statistical data is provided in **Table S3**  Table S3. Statistical data in scRNA-seq, related to Figures 1, 3, S2, and S5

Genes (55): NDUFA1, CYBB, FHL1, HSD17B10, UBE2A, PRDX4, SH3BGRL, SLC25A6, DDX3X, SLC6A14, ATP6AP1, IL3RA, CD99, BEX3, SLC25A5, GLA, NONO, SAT1, IL2RG, RPL36A, RPL10, FLNA, RBMX, TIMP1, RPL39, UBA1, COX7B, SSR4, UXT, RPS6KA3, RPS4X, EIF1AX, MSN, WAS, MAGT1, TSC22D3, WWC3, OGT, BTK, TMSB4X, PLP2, VSIG4, IDS, BCAP31, NDUFB11, LAMP2, MORF4L2, MAOA, RBM3, PGRMC1, G6PD, FUNDC2, MID1IP1, PGK1, ATP6AP2
Column: mmc4.xlsx-Adult_Lung_3-1-X-linked_Genes
Caption: is listed in the key resources table. The related statistical data is provided in **Table S3**  Table S3. Statistical data in scRNA-seq, related to Figures 1, 3, S2, and S5

Genes (6): C5, C4A, C2, C6, C9, C3
Column: mmc4.xlsx-Adult_Lung_3-2-clusters
Caption: is listed in the key resources table. The related statistical data is provided in **Table S3**  Table S3. Statistical data in scRNA-seq, related to Figures 1, 3, S2, and S5

Genes (56): NDUFB11, UBE2A, RPL10, DDX3X, SLC6A14, COX7B, AP1S2, FUNDC2, RPS4X, TIMP1, GLA, DOCK11, TSC22D3, MPP1, RBM3, FHL1, SAT1, HSD17B10, IL3RA, TCEAL9, RPS6KA3, CD99, SLC25A6, BEX3, EIF1AX, ATP6AP2, TCEAL8, NONO, PGK1, ARSD, MID1IP1, VSIG4, TMSB4X, BTK, MSN, SLC25A5, LAMP2, CETN2, IL2RG, RPL36A, CYBB, NDUFA1, RPL39, BCAP31, SSR4, ATP6AP1, PDHA1, UXT, RP2, RBMX, MAOA, PRDX4, SH3BGRL, MORF4L2, FLNA, PGRMC1
Column: mmc4.xlsx-Adult_Lung_3-2-X-linked_Genes
Caption: is listed in the key resources table. The related statistical data is provided in **Table S3**  Table S3. Statistical data in scRNA-seq, related to Figures 1, 3, S2, and S5

Genes (68): MAOA, CYBB, TLR8, PRDX4, BEX3, IL13RA1, FLNA, SSR4, IL3RA, MID1IP1, OGT, ATP6AP1, PGRMC1, DOCK11, FHL1, NDUFA1, SH3BGRL, CETN2, SYAP1, DDX3X, RBMX, RPL39, HNRNPH2, CD99, MPP1, IDS, EIF1AX, COX7B, PIGA, SMS, SLC25A6, MSN, FUNDC2, UXT, RPL36A, TCEAL8, UBE2A, VSIG4, RPL10, FAM50A, RBM3, IL2RG, LAMP2, BTK, AGTR2, ATP6AP2, DYNLT3, TSC22D3, RPS4X, G6PD, NDUFB11, SLC25A5, RPS6KA3, GDI1, ACSL4, SLC6A14, PLS3, BCAP31, UBA1, TCEAL9, TIMP1, NONO, PGK1, SAT1, AP1S2, THOC2, TMSB4X, XIAP
Column: mmc4.xlsx-Adult_Lung_3-3-X-linked_Genes
Caption: is listed in the key resources table. The related statistical data is provided in **Table S3**  Table S3. Statistical data in scRNA-seq, related to Figures 1, 3, S2, and S5

Genes (53): ATP6AP1, UBE2A, MORF4L2, CSF2RA, OGT, SH3BGRL, BCAP31, UBA1, SLC25A6, RPL10, IL3RA, PGRMC1, BEX3, RBMX, UXT, LAMP2, AP1S2, RPL39, RPL36A, TMSB4X, NDUFA1, RPS4X, G6PD, MAOA, IL2RG, PGK1, MID1IP1, SSR4, SAT1, FUNDC2, TIMP1, MPP1, RBM3, IL13RA1, VSIG4, DDX3X, CYBB, FHL1, MSN, SLC6A14, CD99, DYNLT3, FAM50A, PBDC1, FLNA, PRDX4, HSD17B10, COX7B, NDUFB11, CLIC2, TSC22D3, SLC25A5, ATP6AP2
Column: mmc4.xlsx-Adult_Lung_3-4-X-linked_Genes
Caption: is listed in the key resources table. The related statistical data is provided in **Table S3**  Table S3. Statistical data in scRNA-seq, related to Figures 1, 3, S2, and S5

Genes (49): PQBP1, SLC25A6, DDX3X, HSD17B10, LAMP2, PLP2, MAOA, NONO, GJB1, ARMCX3, SH3BGRL, COX7B, TCEAL8, IGBP1, FUNDC2, RBM3, TSPAN6, SAT1, PRDX4, CD99, RPL36A, PRPS2, NDUFB11, PGK1, PDHA1, CETN2, NDUFA1, HPRT1, UXT, MID1IP1, SSR4, RBBP7, RPS4X, TCEAL9, TMSB4X, SLC25A5, EIF2S3, MCTS1, TIMP1, TCEAL4, RBMX, SLC38A5, RPL39, RPL10, EIF1AX, BEX3, PIN4, MORF4L2, TSC22D3
Column: mmc4.xlsx-Adult_Pancreas_1-X-linked_Genes
Caption: is listed in the key resources table. The related statistical data is provided in **Table S3**  Table S3. Statistical data in scRNA-seq, related to Figures 1, 3, S2, and S5

Genes (7): C5, C6, C12orf57, C3, C4A, C7, C2
Column: mmc4.xlsx-Adult_Rectum_1-clusters
Caption: is listed in the key resources table. The related statistical data is provided in **Table S3**  Table S3. Statistical data in scRNA-seq, related to Figures 1, 3, S2, and S5

Genes (97): OGT, EMD, HDAC6, EBP, RPS4X, ALG13, ATRX, RBM3, TSPAN6, IL13RA1, MSN, EIF2S3, PLXNA3, HNRNPH2, SAT1, PIN4, TCEAL8, IL2RG, LAGE3, SH3KBP1, XIAP, RPL36A, IDH3G, RPL39, EFNB1, HSD17B10, SLC25A6, EIF1AX, ARSD, IGBP1, SLC25A5, INTS6L, TIMP1, RBBP7, GLA, ATP6AP2, BCAP31, SYP, PNPLA4, PLP2, UXT, PDZD11, RPS6KA3, RNF113A, MCTS1, CDK16, SYAP1, PRDX4, WDR13, POF1B, GDI1, MORF4L2, MAOA, MAGED1, SLC6A8, RBMX2, NONO, PGK1, RBMX, ATP6AP1, TIMM17B, NDUFB11, IDS, TSR2, MAGED2, PIM2, TSC22D3, CD99, FAM50A, NDUFA1, COX7B, UBA1, PDHA1, FAM3A, MECP2, UBE2A, UPF3B, DDX3X, PQBP1, THOC2, SSR4, MTM1, USP11, TSPYL2, NAA10, NKRF, RPL10, PGRMC1, HEPH, ZRSR2, BEX3, TMSB4X, SH3BGRL, AKAP17A, RBM10, TCEAL9, OFD1
Column: mmc4.xlsx-Adult_Rectum_1-X-linked_Genes
Caption: is listed in the key resources table. The related statistical data is provided in **Table S3**  Table S3. Statistical data in scRNA-seq, related to Figures 1, 3, S2, and S5

Genes (54): CD99, TMSB4X, RBBP7, SSR4, PSMD10, CYBB, RBMX, ATP6AP2, RPL39, PLP2, IL2RG, RPL10, C1GALT1C1, WAS, MAGED2, MAGED1, PDHA1, LAMP2, TSC22D3, YIPF6, MSN, MORF4L2, VBP1, UXT, PGK1, ITM2A, WDR45, HMGB3, NDUFA1, SLC25A6, TIMM17B, BEX1, SLC38A5, MAGT1, SLC25A5, FUNDC2, SH3BGRL, PIM2, ARMCX3, SAT1, RBM3, NDUFB11, RPS4X, MCTS1, RPL36A, COX7B, HSD17B10, PIN4, EIF1AX, IDH3G, RNF113A, PRDX4, BCAP31, NAA10
Column: mmc4.xlsx-Adult_Spleen_1-1-X-linked_Genes
Caption: is listed in the key resources table. The related statistical data is provided in **Table S3**  Table S3. Statistical data in scRNA-seq, related to Figures 1, 3, S2, and S5

Genes (78): SLC25A5, PLS3, UXT, EIF1AX, RBM3, ARMCX3, RBBP7, RPL36A, NDUFA1, TCEAL8, SYAP1, BEX2, NAA10, DDX3X, XIAP, GPR34, HSD17B10, C1GALT1C1, TCEAL4, PLP2, RNF113A, PIM2, MAGT1, PSMD10, SLC38A5, TCEAL9, MSN, CLIC2, CFP, TIMM17B, TSC22D3, IL2RG, SLC25A6, RBMX, TCEAL3, PRDX4, RPL10, SSR4, ATP6AP2, UBE2A, MORF4L2, TIMP1, PDHA1, HNRNPH2, HMGB3, TSPAN7, PIN4, GLA, FHL1, AP1S2, NDUFB11, F8, NONO, RP2, CYBB, CD99, PGRMC1, RPS4X, LAMP2, BEX3, VSIG4, ITM2A, PGK1, RPL39, BEX4, SH3BGRL, TMSB4X, BCAP31, PQBP1, VBP1, EBP, COX7B, ZNF275, FUNDC2, UBA1, ATP6AP1, SAT1, MCTS1
Column: mmc4.xlsx-Adult_Spleen_1-2-X-linked_Genes
Caption: is listed in the key resources table. The related statistical data is provided in **Table S3**  Table S3. Statistical data in scRNA-seq, related to Figures 1, 3, S2, and S5

Genes (108): COX7B, SLC25A6, UBA1, PGK1, TMSB4X, EMD, ALG13, DKC1, ACOT9, HNRNPH2, ZDHHC9, VAMP7, UBQLN2, TSPAN7, YIPF6, XIAP, USP9X, PBDC1, RP2, SAT1, SMC1A, UXT, THOC2, RBM3, NAA10, NDUFA1, MAOA, MCTS1, BEX3, FLNA, RPL36A, FUNDC2, ITM2A, KDM5C, TSC22D3, ARMCX3, TMEM47, RBBP7, SLC25A5, RPL39, ACSL4, GLA, ATRX, PIR, AKAP17A, RBMX, PQBP1, CD99, RLIM, TXLNG, PRPS1, RPL10, EIF1AX, DYNLT3, IL13RA1, STAG2, VBP1, AP1S2, IL3RA, PGRMC1, RPS6KA3, SCML1, ATP11C, RPS4X, EIF2S3, BCAP31, MAGT1, ATP6AP2, KDM6A, MSN, ZFX, SSR4, HUWE1, NONO, SH3BGRL, SHROOM4, TFE3, UBE2A, NDUFB11, CUL4B, CLIC2, MSL3, BGN, HCCS, RPGR, BCOR, FTSJ1, RAI2, PLS3, HPRT1, PRAF2, TIMP1, VMA21, GDI1, EFNB1, FMR1, TCEAL9, FHL1, OGT, LAMP2, DDX3X, TIMM8A, PRDX4, MORF4L2, TSPYL2, SYAP1, TCEAL4, IDS
Column: mmc4.xlsx-Adult_Uterus_1-X-linked_Genes
Caption: is listed in the key resources table. The related statistical data is provided in **Table S3**  Table S3. Statistical data in scRNA-seq, related to Figures 1, 3, S2, and S5

Genes (130): PRRG1, EIF1AX, NONO, SSR4, RPS4X, TIMM17B, SYP, SAT1, TIMP1, ARHGAP4, UPF3B, TMSB4X, MSN, WDR44, UBE2A, TLR7, RBMX, CD99L2, IL1RAPL1, KDM6A, TSC22D3, SH3BGRL, MPP1, HCFC1, LAGE3, CSF2RA, RBM3, BEX1, PGK1, COX7B, NAA10, FUNDC1, HPRT1, NDUFA1, MID1IP1, SLC25A6, TCEAL3, HNRNPH2, MAGED1, PLP1, BEX4, IDS, CYSLTR1, DDX3X, MORF4L2, STAG2, UBA1, PLP2, LDOC1, CD99, IL13RA1, UBQLN2, NDUFB11, GPM6B, USP11, TSPAN7, SH3KBP1, CLCN4, PDHA1, TCEAL9, ATRX, ARMCX3, RNF113A, RPL36A, GJB1, GLA, PGRMC1, MOSPD2, SHROOM4, VMA21, ARHGEF6, GPR34, PSMD10, BTK, ACOT9, PQBP1, ATP6AP1, PIN4, NLGN3, BEX3, ATP6AP2, HUWE1, BEX2, REPS2, ITM2A, MECP2, OTUD5, OFD1, BCAP31, PRAF2, IL3RA, ZDHHC9, FMR1, FAM50A, GDI1, TCEAL7, RPL39, FAM3A, RAB33A, SMS, OGT, PLS3, MAGEH1, LAMP2, RAB9A, EBP, EIF2S3, WAS, SLC6A8, COL4A5, PRDX4, TCEAL8, VSIG4, XIAP, CDK16, TCEAL4, SYAP1, VBP1, UXT, SLC25A5, CYBB, HTATSF1, RBBP7, PCSK1N, RPL10, KLHL4, MAGT1, THOC2, MAGED2, RP2
Column: mmc4.xlsx-Adult_Temporal_Lobe_1-1-X-linked_Genes
Caption: is listed in the key resources table. The related statistical data is provided in **Table S3**  Table S3. Statistical data in scRNA-seq, related to Figures 1, 3, S2, and S5

Genes (222): ARMCX3, FTSJ1, CDKL5, MMGT1, ACSL4, HUWE1, NDP, PSMD10, HTATSF1, MBTPS2, USP9X, RBMX2, IGBP1, SMC1A, VSIG4, TAF9B, MSN, IDS, MID1IP1, PCYT1B, KRABD4, PDHA1, RENBP, RBBP7, PQBP1, PRRG1, MAGEH1, BEX3, REPS2, SYP, PGK1, SLITRK2, ZFX, RBM10, CD99L2, PRDX4, MAGED2, GPKOW, TFE3, WDR45, PIR, OFD1, RBMX, ATRX, NKAP, VCF2, RLIM, RAB39B, ZNF275, TSPAN7, PIN4, MAGED1, BCOR, TSR2, BCAP31, PHF8, ATP6AP1, CUL4B, TCEAL9, HNRNPH2, RAB9A, DKC1, PPP1R3F, FUNDC1, COL4A5, MPP1, TBC1D8B, COX7B, ATP6AP2, USP11, BEX4, SH3BGRL, CD99, PDZD11, YIPF6, APOO, BEX2, MTM1, NDUFB11, CHIC1, SLC25A5, PLXNA3, PRAF2, PJA1, NAP1L3, ARAF, UBE2A, SH3KBP1, PGRMC1, RBM3, GPR34, BEX1, FLNA, RNF113A, GRIPAP1, SNX12, MOSPD2, C1GALT1C1, HDAC8, ZDHHC9, ZMAT1, ZNF711, LAS1L, KDM6A, WWC3, SPIN2B, CTPS2, DYNLT3, MORF4L2, SYAP1, TCEAL1, FAM50A, LAGE3, IDH3G, ZMYM3, FMR1, WDR13, TRAPPC2, RPL39, ENOX2, SSR4, TCEAL4, UBA1, CYBB, AP1S2, PBDC1, LRCH2, GPM6B, RAB33A, LAMP2, IL1RAPL1, SAT1, NXT2, KLHL4, RPL10, APEX2, TCEAL3, APLN, WDR44, ZC4H2, VBP1, TCEAL8, OGT, TXLNG, PIGA, NAA10, PRPS1, HSD17B10, GDI1, SHROOM4, TBL1X, POLA1, MED14, FAM120C, TCEAL7, EIF2S3, TIMM17B, HDAC6, UPF3B, PLS3, MED12, FAM199X, GTPBP6, ARHGEF9, HEPH, SLC25A6, CLCN4, ZBTB33, G6PD, THOC2, STAG2, RPS4X, EIF1AX, UBQLN2, UXT, HCFC1, XIAP, TSC22D3, GEMIN8, CASK, KDM5C, TAF1, TCEAL2, VMA21, LDOC1, OTUD5, ITM2A, EMD, TRO, EBP, FAM3A, SLC6A8, GJB1, CHM, UBL4A, RPL36A, APOOL, NLGN3, PRKX, PLP1, GPRASP1, ZBED1, PHF6, DDX3X, TMSB4X, VAMP7, IL13RA1, ARSD, CETN2, SLC9A6, ARMCX4, NDUFA1, SLC35A2, FUNDC2, ALG13, AKAP17A, MECP2, MCTS1, MAGT1, CSF2RA, NONO, CDK16
Column: mmc4.xlsx-Adult_Temporal_Lobe_1-2-X-linked_Genes
Caption: is listed in the key resources table. The related statistical data is provided in **Table S3**  Table S3. Statistical data in scRNA-seq, related to Figures 1, 3, S2, and S5

Genes (199): REPS2, TSC22D3, GPR34, WDR44, SLC25A5, NDP, FAM199X, GTPBP6, RAB33A, ASMTL, WAS, FUNDC2, TMEM47, AP1S2, WDR45, TMSB4X, RPL39, RAB9A, VAMP7, TRAPPC2, OGT, IDH3G, SPIN2B, RGN, FAM120C, BEX4, UXT, COX7B, COL4A5, MCTS1, PHF8, PLP1, BEX2, MMGT1, RRAGB, WWC3, RLIM, OFD1, HCFC1, TLR7, TCEAL4, NONO, FAM3A, MED14, ZMYM3, SNX12, ATP6AP2, MORF4L2, CD99, PRDX4, PSMD10, MID1IP1, PRPS1, FLNA, HNRNPH2, UBL4A, MTM1, VMA21, SLC6A8, RBM10, UBQLN2, GDI1, PIN4, KDM5C, TCEAL8, FAM50A, SLC9A6, LDOC1, CLCN4, CUL4B, XIAP, GPM6B, TCEAL3, RBM3, PJA1, NKAP, OTUD5, TRO, SYAP1, GRIPAP1, TAF9B, RPS4X, KLHL4, VSIG4, ZBTB33, TCEAL2, TCEAL7, MSN, ARSD, RAB39B, DKC1, IDS, UBE2A, UPF3B, PIR, CETN2, LAS1L, APOO, UBA1, VBP1, PRAF2, TIMP1, TFE3, FMR1, MAGEH1, PBDC1, G6PD, TCEAL1, ATRX, IL13RA1, RBBP7, CDK16, EMD, CD99L2, NKRF, GJB1, SH3BGRL, PGRMC1, ANOS1, ZDHHC9, SHROOM4, STAG2, PQBP1, IL1RAPL1, NAP1L3, EBP, RBMX2, ARMCX3, NDUFB11, IGBP1, CSF2RA, RPL36A, EIF1AX, LAGE3, USP9X, TSPAN7, VCF2, ZFX, FUNDC1, SMS, NAA10, PRRG1, ALG13, HUWE1, MAGED2, SLC25A6, WDR13, LAMP2, GPKOW, PUDP, MED12, HEPH, TCEAL9, GEMIN8, SSR4, MOSPD2, ZMAT1, THOC2, CYBB, PHF6, SAT1, PDZD11, NDUFA1, TIMM17B, SH3KBP1, ZBED1, ARAF, MPP1, PLS3, C1GALT1C1, KDM6A, ATP6AP1, BEX3, USP11, DDX3X, CASK, BEX1, HTATSF1, DYNLT3, PGK1, RNF113A, NLGN3, YIPF6, ITM2A, SYP, SLITRK2, BCAP31, HSD17B10, MECP2, RENBP, TSR2, RBMX, PDHA1, MAGT1, EIF2S3, ACSL4, MAGED1, RPL10, SMC1A
Column: mmc4.xlsx-Adult_Temporal_Lobe_1-3-X-linked_Genes
Caption: is listed in the key resources table. The related statistical data is provided in **Table S3**  Table S3. Statistical data in scRNA-seq, related to Figures 1, 3, S2, and S5

Genes (217): TCEAL1, RAB9A, FUNDC2, MOSPD2, CETN2, RBBP7, SAT1, RPL36A, ACOT9, MSN, BCORL1, ATG4A, ARMCX1, ZCCHC12, PBDC1, KDM6A, C1GALT1C1, RPS6KA6, IL13RA1, PLS3, RAI2, PAK3, SH3KBP1, RNF113A, DDX3X, FAM199X, AP1S2, MAGED2, CLIC2, UPF3B, ARMCX5, KLHL15, IDH3G, HMGN5, CUL4B, CHIC1, PGK1, OCRL, USP9X, YIPF6, TAF9B, HPRT1, TSPAN6, GLA, ATP6AP2, NONO, USP11, HCFC1, MMGT1, INTS6L, NAA10, ARMCX2, ZMAT1, ZBTB33, RPS4X, TCEAL9, ZXDB, TSC22D3, WDR13, LDOC1, PIM2, IGBP1, ARHGAP6, TSPAN7, NAP1L2, UBQLN2, MPP1, TMEM47, TIMM17B, IQSEC2, TIMP1, TFE3, PGRMC1, TCEAL8, RRAGB, NDUFA1, BEX3, ATRX, PRAF2, EMD, HUWE1, PQBP1, KDM5C, TAB3, RLIM, OTUD5, UXT, APOO, SH3BGRL, HNRNPH2, VMA21, ZNF711, DKC1, LAMP2, HSD17B10, DYNLT3, SMS, OGT, RGN, BEX4, BEX1, MED14, PDHA1, AKAP17A, ALG13, SLC25A5, RBMX2, GABRE, LONRF3, MOSPD1, SMC1A, SYAP1, ANOS1, FTSJ1, MAGEH1, PIGA, RBM3, FLNA, UBL4A, THOC2, TRO, UBA1, ACSL4, ARSD, ARMCX3, TMSB4X, BEX2, RPL39, TCEAL3, PRPS2, NDUFB11, HCCS, GPC4, HTATSF1, ATP6AP1, SMARCA1, ELK1, GPRASP1, TSR2, CHM, PNPLA4, ABCB7, FHL1, NKAP, MTM1, FMR1, ARMCX4, TXLNG, ZNF185, PDZD11, MAGT1, TBL1X, MECP2, PLP2, PHF6, BCOR, SCML1, PJA1, KRABD4, BCAP31, PRPS1, MID1IP1, VAMP7, ITM2A, EIF1AX, ZFX, SLC25A14, SNX12, UPRT, AIFM1, TSPYL2, PRDX4, TCEAL2, ARAF, NXT2, ZMYM3, STAG2, MAGED1, MAP7D3, PIR, CDK16, HMGB3, GDI1, RPL10, RP2, EBP, VCF2, PSMD10, GEMIN8, RPS6KA3, VBP1, OFD1, SLC38A5, ZRSR2, CD99, PRKX, TCEAL4, SLC25A6, ASMTL, EIF2S3, MAOA, IDS, UBE2A, BEX5, RBMX, SSR4, APOOL, RNF128, WDR45, ZDHHC9, PIN4, HDAC8, XIAP, FUNDC1, COX7B, MCTS1, MORF4L2
Column: mmc4.xlsx-Adult_Thyroid_1-X-linked_Genes
Caption: is listed in the key resources table. The related statistical data is provided in **Table S3**  Table S3. Statistical data in scRNA-seq, related to Figures 1, 3, S2, and S5

Genes (214): LDOC1, BEX1, RBMX2, RPS6KA6, FHL1, SYAP1, RGN, TIMP1, BCOR, MSN, TMSB4X, TCEAL9, TSPYL2, PRRG1, USP11, ARSD, NKRF, SAT1, P2RY10, MXRA5, NDUFB11, PGRMC1, RBBP7, TSR2, LAMP2, ARMCX3, UBA1, PQBP1, FLNA, VAMP7, MID1, CUL4B, HNRNPH2, NAA10, IL3RA, SH2D1A, HSD17B10, TCEAL8, SLC10A3, DOCK11, APOO, ARMCX2, RPL39, RAB9A, HMGN5, TCEAL3, TMEM47, PLP2, XIAP, THOC2, NDUFA1, UBE2A, UPF3B, GLA, PSMD10, GPC4, TSC22D3, P2RY8, PDHA1, MAGED2, LONRF3, GPRASP1, PRDX4, ITM2A, OTUD5, MMGT1, MAGEH1, CD99, NONO, GK, AKAP17A, TCEAL1, BCAP31, WWC3, PRAF2, BEX5, FAM199X, SLC25A5, HPRT1, TCEAL2, PGK1, MSL3, BCORL1, UBQLN2, VCF2, TSPAN7, TAB3, TBL1X, WDR45, RAI2, BEX3, SMS, RPS4X, COL4A5, PRPS1, WDR13, RPS6KA3, IDS, PIN4, ATP6AP2, ZFX, FAM50A, ZNF711, YIPF6, PBDC1, DDX3X, OGT, ZNF185, PIGA, RPL36A, OFD1, CDK16, HUWE1, HMGB3, BEX4, PLS3, ATG4A, ZBTB33, CLIC2, FUNDC2, CETN2, SH3KBP1, RPL10, ACSL4, EIF1AX, ZRSR2, TIMM17B, FMR1, ATP6AP1, MOSPD2, MPP1, ALG13, HDAC6, IL2RG, ACOT9, MOSPD1, MCTS1, SLC35A2, IL13RA1, RBMX, WDR44, C1GALT1C1, PJA1, MAOA, NKAP, ZXDB, STAG2, RBM3, BEX2, DKC1, PRKX, PAK3, NXT2, SH3BGRL, SMARCA1, ARHGAP6, CHRDL1, DYNLT3, AP1S2, ELK1, EMD, MAGT1, RNF113A, GPRASP2, MED14, PRPS2, ARMCX1, NHSL2, TXLNG, KDM6A, SLC16A2, PDZD11, SSR4, ARHGEF6, MECP2, HCCS, VBP1, CSF2RA, ARAF, EIF2S3, RRAGB, G6PD, RNF128, ANOS1, MAGED1, KLHL15, EBP, RLIM, CD40LG, HTATSF1, MORF4L2, SLC25A6, IDH3G, NAP1L2, INTS6L, KDM5C, IGBP1, COX7B, USP9X, VMA21, PIM2, UXT, SNX12, PNPLA4, SMC1A, TCEAL4, CDKL5, CYBB, FUNDC1, TFE3, ZMAT1, ATRX, GDI1, TSPAN6
Column: mmc4.xlsx-Adult_Thyroid_2-X-linked_Genes
Caption: is listed in the key resources table. The related statistical data is provided in **Table S3**  Table S3. Statistical data in scRNA-seq, related to Figures 1, 3, S2, and S5

Genes (176): ZNF711, TCEAL4, MSN, EBP, TSR2, NLGN4X, BRCC3, RLIM, TSPAN6, TCEAL1, BEX4, RRAGB, RPL39, WDR45, PBDC1, OFD1, TMSB15A, HNRNPH2, COX7B, TCEAL5, VCF2, UXT, CSF2RA, NSDHL, SLC25A14, PLXNA3, ZCCHC12, KRABD4, MORF4L2, ALG13, TSPAN7, TMSB4X, TIMM17B, MAGED1, PRKX, TCEAL8, YIPF6, DCX, RAB9B, GRIPAP1, PDZD11, BEX3, PDHA1, SYAP1, PIN4, TCEAL2, NDUFB11, MAGED2, IGBP1, PGK1, SYP, DKC1, PHF6, RBM3, PAK3, OGT, EIF1AX, PLP1, NKAP, ANOS1, GRIA3, MAGEH1, HSD17B10, XIAP, SMC1A, PSMD10, SLC25A5, PRAF2, GPR34, UPF3B, GPM6B, L1CAM, PJA1, LDOC1, UBE2A, ZCCHC18, MAGT1, GPC4, ZDHHC9, TRO, FHL1, KIF4A, SSR4, THOC2, MOSPD1, GDI1, RNF113A, TCEAL9, NONO, LAS1L, PRPS1, RPL10, SMS, HTATSF1, KLHL13, HMGN5, C1GALT1C1, SNX12, LPAR4, DDX3X, DYNLT3, PNPLA4, VBP1, VSIG4, APOO, TRAPPC2, TAF9B, RBMX2, SLC25A6, UBA1, RBMX, GEMIN8, SOX3, TCEAL3, CYBB, ARHGEF9, ATP6AP2, FUNDC1, TKTL1, PGRMC1, NDUFA1, BEX5, EIF2S3, AP1S2, NUDT11, RAB9A, TMEM47, RPL36A, RAB33A, TSC22D3, PQBP1, GLA, RPS4X, IDH3G, TIMP1, STAG2, ZRSR2, HDAC8, IDS, ITM2A, HMGB3, MMGT1, GDPD2, MCTS1, FTSJ1, ATRX, TCEAL7, FGF13, PRDX4, TLR7, BEX2, CETN2, BEX1, ZC4H2, BCAP31, USP11, COL4A5, HUWE1, UBQLN2, ARMCX3, CHRDL1, ARMCX1, FUNDC2, TMEM35A, CD99, RBBP7, SAT1, TIMM8A, SLITRK2, ARMCX5-GPRASP2, GLRA2, LAMP2, BGN, SH3BGRL, SPIN2B, SMARCA1
Column: mmc4.xlsx-Fetal_Brain_4-X-linked_Genes
Caption: is listed in the key resources table. The related statistical data is provided in **Table S3**  Table S3. Statistical data in scRNA-seq, related to Figures 1, 3, S2, and S5

Genes (209): RBMX2, RPL36A, PDZD11, VBP1, YIPF6, IGBP1, BGN, CDK16, SPIN2B, FTSJ1, COX7B, TSR2, FHL1, PIN4, MMGT1, NAA10, CNKSR2, MSL3, STAG2, ZDHHC9, UBQLN2, SMS, BEX4, ZNF711, ATG4A, TSPAN6, BRCC3, MID1, G6PD, RRAGB, ZC4H2, PQBP1, PHF6, BEX2, HTR2C, ZDHHC15, GPR173, GDI1, SOX3, CHRDL1, MECP2, CASK, ARMCX5-GPRASP2, PRAF2, SYP, HMGN5, TCEAL7, SSR4, HDX, UXT, TCEAL1, PRDX4, FUNDC1, FMR1, CETN2, LDOC1, FUNDC2, MORF4L2, HDAC6, PLXNA3, GSPT2, BEX5, TCEAL4, BCAP31, SLC25A14, RPL10, NONO, TCEAL9, NDUFA1, DCX, ALAS2, BEX3, NUDT10, VSIG4, HUWE1, SMC1A, TRAPPC2, TCEAL5, WDR13, TCEAL8, EIF1AX, CD99L2, PJA1, SLC16A2, MAGED2, GPM6B, NDUFB11, SH3BGRL, TXLNG, NKAP, VAMP7, UBA1, NSDHL, APOO, OFD1, IDS, AIFM1, SAT1, PDHA1, GRIA3, MCTS1, TMEM35A, DYNLT3, HMGB3, SMARCA1, EFNB1, MAGED1, RBM3, ATP11C, MID1IP1, ACSL4, EIF2S3, VCF2, UBE2A, ZCCHC18, TMSB15A, FAM50A, KDM5C, TSPAN7, COL4A5, TCEAL3, ASMTL, C1GALT1C1, RNF113A, DKC1, GPR34, PDZD4, RBMX, USP11, BCOR, RPL39, TIMM17B, VMA21, TIMP1, PCSK1N, GPC3, ALG13, ITM2A, PLS3, SNX12, TAF9B, RPS4X, KIF4A, HPRT1, RP2, THOC2, LAMP2, SLC9A6, HTATSF1, SYAP1, ARMCX3, PSMD10, PAK3, LRCH2, EBP, NAP1L3, DDX3X, HDAC8, GRIPAP1, UPF3B, ARHGEF9, ATP6AP1, FLNA, USP9X, HCFC1, IDH3G, WDR45, GLA, TSC22D3, HSD17B10, AKAP14, UPRT, HNRNPH2, EMD, TMSB4X, ATRX, PGK1, TCEAL2, ARMCX1, ZMYM3, AP1S2, PGRMC1, SLC25A5, SCML1, MOSPD1, SLC25A6, ATP6AP2, RAB9A, GPC4, MAGEH1, RBBP7, PRKX, XIAP, NUDT11, L1CAM, BEX1, LAGE3, CD99, FGF13, PBDC1, MXRA5, MED14, RAB33A, TRO, OGT, RLIM, ARX, PRPS1, CUL4B
Column: mmc4.xlsx-Fetal_Brain_5-X-linked_Genes
Caption: is listed in the key resources table. The related statistical data is provided in **Table S3**  Table S3. Statistical data in scRNA-seq, related to Figures 1, 3, S2, and S5

Paper: PMC9795333 (part 5 of 6)
